Paper: PMC3401482
Gene lists read by software from the paper's tables and supplementary files (Rummagene). Names were converted to human gene symbols, whatever the organism studied; row order is not kept.

Column: v1.xml-TABLE_1-Unnamed_0
Genes (8): CCL17, CCL2, CCL3, CCL4, CCL5, CXCL1, IL6, TSLP
